Paper: PMC3484045
Gene lists read by software from the paper's tables and supplementary files (Rummagene). Names were converted to human gene symbols, whatever the organism studied; row order is not kept.

Column: 1742-4690-9-79.nxml--Human_Name
Caption: The intron-containing cellular RNA cannot leave the nucleus before they are completely spliced. HIV-**1**  Human genes vs YeasthomologsDDX19TAP, NXF1GLE1IP6KNXT1SKIV2L2PAPD7
Genes (6): DDX19B, GLE1, MTREX, NXT1, PPIP5K1, TENT4A
